Paper: PMC12269532
Source: Rummagene, which extracts columns of genes from supplementary tables. Genes are given as human symbols even where the study used another organism, and not in the table's order.

Column: JEX2-4-e70063.nxml-TABLE_1-Pathways
Genes (13): EGFR, VIM, LDHA, NAV3, NAP1L1, SLC2A1, ANGPT1, TIMP1, TGM2, PDCD6IP, GAPDH, DLL4, TSG101

Column: JEX2-4-e70063.nxml-TABLE_2-Pathways
Genes (20): ENG, ITGB1, RRAS, C5, TERT, PDCD6, GPLD1, WNT5A, C3, STAT3, RAC1, CDKL2, SERPINE1, LOXL2, EPHA2, HSPB1, THBS1, CDH13, NRP1, SLIT2

Column: JEX2-4-e70063.nxml-TABLE_3-Pathways
Genes (10): SLIT2, VEGFD, GPLD1, ANGPT1, FGF2, AKT1, NRP1, ITGB1, PDGFC, VEGFC

Column: JEX2-4-e70063-s002.xlsx-Sheet1-Gene_ID
Genes (659): MTMR1, LOXL1, EXOC4, GPX4, ALDH1L2, CDC42BPB, METAP1, PPP4R3A, PZP, CAVIN1, EPRS1, PSMB6, TNNC2, NOP58, SH3GL1, FAHD1, CBX3, GOT2, DDX21, HPRT1, SERPINB6, NAGLU, EPS15, PGP, ITGA1, YKT6, CCT4, ARFGEF1, TSPYL2, PCBP1, CRABP1, CMPK1, RAB3GAP2, FKBP9, APEH, CNN1, H1-0, MRPL39, NMT2, PLOD3, FAM114A1, DIS3, ACTL6A, CSE1L, ISCU, TIMP2, GANAB, DERA, LDHAL6A, ERH, VPS26A, MAP2K2, ITCH, HSP90B1, LTN1, TES, ZC3H18, PSMB3, AKAP12, IDH3B, COPB2, KIDINS220, HNRNPA2B1, PPM1B, NEK9, FBLN2, TIE1, DHX16, GNS, TCHP, EIF2AK4, KIAA2013, PTPA, GNB1, GNB5, ANXA4, GDI1, SHOC2, TAF2, RANBP2, HNRNPA1, AIP, CDH11, TOR1A, MMS19, TPST2, LOXL2, ANXA7, ARHGEF12, DHX36, DACT1, GMFB, YARS1, COL3A1, STT3A, C11orf68, MYO18A, B2M, EIF3E, SLC25A13, APLP2, BFSP1, NIT2, AHSA1, GDI2, QDPR, RNPEP, NLN, GGH, CD248, MTREX, TMPO, PLPBP, YIPF5, SLC25A18, APP, SMS, AHNAK2, TRAPPC8, RRBP1, TUBG1, VPS36, GCC2, SIL1, ITIH4, IMPDH2, NEB, ATOH1, TRERF1, DSTYK, IGSF8, TMX2, SDF4, C1orf198, C10orf88, RABGAP1, SCP2, EFEMP1, GREB1, CSRP1, POLDIP2, GVQW3, CUL1, AHSG, NF1, ISOC2, CLIP2, DDB1, TBC1D2, ACSL4, UACA, COPG1, IPO5, UBA3, CTSC, EIF3I, MAD1L1, SYNCRIP, LRRFIP1, MAP7, ERAP1, SMC4, CSDE1, ABRAXAS2, NPLOC4, STK3, UBR4, TK2, NCDN, RNASEL, GIT1, BLM, PRKAA2, RPLP0, SKIC2, LGALS1, CEMIP, ADAM28, CTPS1, TBL1XR1, TACC1, HECTD3, DCPH1, ACSL1, FLG2, RPL18, SH3PXD2B, ACTR10, GBA1, RPL21, DNM1L, UBE2H, MRPS27, ABCB7, PSME1, SLC2A1, ACAA2, ORMDL2, DECR1, NAGK, MPHOSPH9, DHX34, MAP1B, IDH3G, GATAD2B, EML6, SORBS3, GARS1, CYB5A, LPCAT1, DST, PDCD6IP, COG7, ALDH1B1, TXN, ECPAS, LDHA, AAAS, SMARCC2, ITSN1, HNRNPH3, CROT, LOX, KLC2, GPS1, PHRF1, PPCS, RELCH, ARHGAP5, FKBP15, TARBP1, HIP1, TARS1, ERC1, NEMF, ADAM12, ATP5F1B, PSMC1, NUP37, EXOC5, RUVBL2, LY75, TCP11L1, CHGB, TMED10, EML1, TMF1, GOPC, NEK7, MGAT5B, AP2S1, LRRC8D, ALDH9A1, NEFL, PNP, PSMB1, DPYD, CCT5, DNAJC11, AK2, PITRM1, SMAD3, SLC25A6, GPHN, VAT1, NMT1, RNF223, PRSS37, TXNRD1, PLXDC2, MICU1, SPATA31H1, PML, CCDC93, MPRIP, CKAP4, IFT25, PDIA6, DHX8, ATL1, PSMB8, NRBP1, ISYNA1, DOC2B, LETM1, NOL9, LIFR, LIX1L, ASS1, UBLCP1, SMC1A, ATXN10, YWHAZ, NAA25, PWP1, CYB5B, RTN4, SYNE1, GAPVD1, LAP3, B3GNT9, RBM8A, QKI, TMEM214, PRKAG1, CDK5RAP3, SCFD2, CD44, HMGN1, GIPC1, SORBS2, SUPT20H, NAXE, PNPT1, RSBN1L, TCEAL4, SMARCA1, MGST3, NADK2, IKBKB, FCRL3, NWD2, SERPINH1, KLC1, EPHA2, CALR, MBOAT7, PPME1, NUMB, HARS1, SERPINB1, THBS1, RBM26, IGBP1, HNRNPU, BCAT2, NDUFB10, IPO8, KIF2A, USP9X, AMPD2, SNX1, MMUT, HADH, SDC4, KDM1A, TTC12, RELN, ITGA3, VDAC3, MANF, ARF3, PSMD2, AIDA, ARPC1B, ERC2, SERPING1, PTPN23, CCDC6, PLCL1, PAFAH1B3, ARPC5L, PMVK, AP1S1, SNX2, VPS33B, FERMT2, SMC3, NCEH1, GSTM2, CES1, ALDH3A2, DCDC1, ME1, GOLGA4, PGAM1, PHACTR2, P4HA1, STING1, ANXA11, UBE2L3, CKB, MAP1A, PAIP1, DNAJC3, PGK1, CRLF3, PDHX, WASHC5, PPIF, GCDH, COL12A1, RCBTB1, KIF18A, SERPIND1, GOLM2, CRYZ, PRPSAP2, USP5, SEC31A, PDILT, PREX2, PDXK, MPST, CAPZA1, SCUBE3, GRIA2, GART, MED12L, TNFAIP1, NCLN, GSDMD, RAP1B, RPS3, LSM6, ASMTL, PDE5A, MIA3, CAPN1, PTCD3, PAFAH1B1, NME1, AARS1, RGL1, MYO9B, PANK4, ARF4, SKIC8, PCMT1, USP10, PFN1, ASPH, WARS1, GRHPR, FLOT2, HSPA5, RPL5, CPT2, ABHD17A, FANCB, DPYS, LTBP4, MSRA, NUP214, TOMM70, BCLAF1, TMED3, ADAMTS7, ARF5, APPL2, KATNAL2, PALM2AKAP2, SPATA24, N4BP2, XRN2, MRM2, CDK18, ATXN2L, CTTNBP2NL, CAD, RIPOR3, PDHB, PRR14, ALDOA, VPS13C, LSS, RRP12, ARSA, ZPR1, TRIM25, ROCK1, ROCK2, EHHADH, NUP133, CLTC, CERT1, GAPDHS, PIWIL1, DNHD1, ZFYVE26, MICAL1, PHLDA3, CMBL, MRPL9, TOR4A, SLC12A6, UGP2, MGARP, PEBP1, ESD, TRAF3IP2, RANGAP1, ENO1, NDUFA8, TIPRL, RYR1, DHX15, GRB2, STK10, TET2, VMP1, TUBA1B, CAST, CRAT, SNX17, MNAT1, AUH, XPO7, HNRNPH1, IARS2, PSAT1, LRSAM1, PREP, MARK3, HMGCS1, TNFAIP2, FKBP8, NUP107, LBR, C11orf58, TJP1, ALDH1A3, IQGAP1, CTHRC1, SLC26A9, KIF5B, LRPPRC, AFG3L2, IFIT5, PSAP, ATAD2, PRDX2, TUBB6, HEPH, EEF1A1, YES1, NDUFA6, EIF3D, GLRX3, GBP1, PAWR, TOM1L2, LOXL4, UAP1, ADD3, OLFML2B, PACSIN3, ACOX2, OPA1, DGKQ, DROSHA, GAS2L2, MOCS1, HOOK3, HNRNPC, CAPZB, LUC7L, AP1M1, G6PD, ERBIN, PGD, IRS1, EIF3J, VPS26C, FNDC3B, SEC11A, STK39, PPP3CA, ZFPL1, DDX3X, UBE2Z, ACOX1, RLF, SLC25A1, ILF2, CAPS, CNTNAP3, DSG2, USPL1, NME3, FAS, MARS1, GMPS, DARS1, PDHA1, TXNL1, OXR1, P4HB, ECHS1, MVP, SUCLG2, HSPA4, ITPR3, GIPC3, TRNT1, PAPSS2, NCOA2, FARSA, PITPNA, ABCB8, PFAS, IGFBP5, TXNDC9, ATP6V1D, UPF1, PDIA3, ABCA8, CYP20A1, GSTO1, MAGED2, PPP1R7, PKM, OGDH, SYPL1, SCAMP4, GPAT4, PSMG1, TMEM121B, AHCYL1, BROX, SF3B2, ECH1, PMPCA, PDIA4, DCTN1, HMGA1, DAGLB, CHCHD4, LRPAP1, DHCR7, PSMA1, RPN2, IMMT, IMPA1, HOXD10, ADSL, EEA1, VAC14, RYR2, MYH9, CTSB, DLST, SLC12A2, ETFDH, ALDH7A1, TGFBI, HERC4, CRABP2, MCU, NAV2, DRC10, PPP1R12C, PTGES, TRIP11, ANXA2, PLA2G4B, UBE3A, DBNL, DSP

Column: JEX2-4-e70063-s002.xlsx-Sheet2-Unnamed_0
Genes (159): MVP, G6PD, LTBP4, PANK4, SORBS3, ABHD17A, RRP12, PSMD2, CAPN1, TUBB6, AP1S1, SH3GL1, ANXA4, UBE3A, PAFAH1B3, BCAT2, C11orf68, LDHAL6A, MSRA, HECTD3, CSRP1, PMPCA, USPL1, DAGLB, GPS1, LDHA, GPX4, PGD, FARSA, TK2, AP2S1, ARPC1B, TMEM214, PDCD6IP, NCDN, TET2, NRBP1, SEC31A, PPP1R12C, VAC14, ARSA, TSPYL2, P4HA1, UACA, CLIP2, LOX, HSPA5, ASMTL, IGSF8, OGDH, PSMC1, PSMB6, FKBP8, KLC2, AIP, FAS, MPST, TXNRD1, B3GNT9, PHLDA3, PRDX2, DNAJC3, PSMB8, RBM26, ECH1, MAGED2, YKT6, PSAT1, CTHRC1, RAB3GAP2, LUC7L, ARF5, MBOAT7, NEB, TOM1L2, SLC2A1, APEH, TOR4A, AAAS, MAD1L1, FLOT2, RLF, HSP90B1, NCLN, NIT2, ADAM12, VPS33B, PRKAA2, SLC25A6, ADSL, CRLF3, YIPF5, PPIF, VMP1, COL3A1, GIPC1, GSDMD, ISOC2, ANXA11, LETM1, AP1M1, PTPN23, PGK1, IMPDH2, PLXDC2, MOCS1, PDIA3, DNHD1, RPS3, CRAT, USP5, PTPA, GANAB, NAGLU, SNX17, RUVBL2, ORMDL2, PDIA6, PACSIN3, LOXL4, TBC1D2, IDH3G, CAVIN1, NAXE, DHX16, CD248, RPL18, PGP, ALDH1L2, LOXL1, MAP2K2, PMVK, DGKQ, NME3, CAPS, PFN1, LGALS1, ABCB8, ARF3, VAT1, GCDH, UBE2Z, APP, PDXK, SCAMP4, SUPT20H, ADAMTS7, CRYZ, GIT1, CKB, ASS1, RANGAP1, GOPC, EIF3I, NPLOC4, MGARP, SLC25A1, DDB1, HMGA1
